Gene lists read by software from the paper's tables and supplementary files (Rummagene). Names were converted to human gene symbols, whatever the organism studied; row order is not kept.

Genes (2132): A2M, AASDH, ABCA2, ABCA5, ABCA7, ABCA8, ABCB6, ABCC12, ABCC9, ABCG1, ABHD16A, ABHD6, ABL2, ABT1, ABTB1, ACAD9, ACD, ACER1, ACOX3, ACP2, ACRBP, ACSL4, ACSL5, ACSS2, ACTG1, ACTN4, ACTR3B, ACTR5, ADAM12, ADAM20, ADAM7, ADAMTS14, ADAMTS6, ADAMTSL5, ADAP2, ADAT1, ADCK5, ADCY6, ADCY8, ADD1, ADD3, ADGRD1, ADGRG6, ADISSP, ADK, ADNP, ADORA2A, ADPGK, ADPRS, ADRA1D, ADRB1, ADRB2, ADSS1, AFAP1, AGAP1, AGAP3, AGFG1, AGFG2, AGK, AGO1, AGRN, AGTPBP1, AHCYL1, AHI1, AHNAK, AJAP1, AK5, AKAP13, AKIRIN1, AKT3, ALDH18A1, ALG2, ALKBH7, ALLC, ALOX5, ALOXE3, ALPK1, ALPL, ALS2, AMPD2, ANAPC10, ANAPC13, ANGPTL4, ANK3, ANKEF1, ANKH, ANKHD1, ANKLE2, ANKRA2, ANKRD26, ANKRD34B, ANKRD35, ANKRD37, ANKRD44, ANKRD9, ANXA5, AOPEP, AP1AR, AP1S3, AP2A1, AP2A2, AP2B1, AP2M1, AP4E1, APH1A, APOBEC3A, APOC2, APOH, APOL2, APTX, AQP3, ARCN1, AREG, ARF5, ARG2, ARHGAP19, ARHGAP24, ARHGAP26, ARHGEF10L, ARHGEF26, ARID3A, ARIH1, ARK2N, ARL3, ARL4D, ARL5A, ARMC2, ARMC7, ARMCX3, ARNT, ARNT2, ARPC1B, ARRDC2, ARSL, ASAP3, ASB1, ASMTL, ATAD2, ATAT1, ATE1, ATF3, ATF6, ATF7IP, ATG10, ATG4C, ATG5, ATL2, ATOSB, ATP1A1, ATP1A3, ATP1B1, ATP5MC1, ATP5ME, ATP5MG, ATP5MK, ATP6V0A1, ATP6V0A2, ATP6V1B2, ATP6V1C1, ATP7A, ATP8A2, ATP9A, ATP9B, ATPAF1, ATRX, ATXN2L, ATXN7L1, AUNIP, AUP1, AURKA, AVPI1, AXL, B3GALT4, B3GAT3, B4GALT4, BACH1, BACH2, BAG5, BAIAP2, BAIAP3, BAMBI, BAP1, BARHL2, BATF3, BAZ2A, BAZ2B, BBS7, BCAP29, BCAR1, BCAS4, BCAT1, BCKDHA, BDP1, BEST1, BET1L, BEX5, BIRC2, BLK, BLNK, BLOC1S4, BLVRB, BMP2K, BMP8A, BMP8B, BMPR2, BNC2, BNIP2, BNIP3L, BOP1, BORCS7, BRAF, BRD2, BRD4, BRDT, BRK1, BRSK2, BSN, BTBD7, BTG2, C11orf24, C12orf57, C14orf39, C19orf12, C1QB, C1QL2, C1orf141, C1orf35, C1orf74, C21orf58, C6orf47, C9, CA10, CAB39, CABP7, CACNA1C, CACNA1H, CACNA2D4, CACNB2, CACUL1, CACYBP, CALCA, CALHM3, CAMK1D, CAMK2B, CAMK2N1, CAMKK1, CANX, CAPN3, CAPS2, CARD10, CARD14, CARM1, CARNMT1, CARTPT, CASP3, CASP8AP2, CASP9, CATSPERG, CBFA2T3, CBR4, CBS, CBX4, CBX8, CCDC13, CCDC136, CCDC186, CCDC24, CCDC27, CCDC47, CCDC59, CCL1, CCL4, CCL8, CCN4, CCNA1, CCNA2, CCNE1, CCNI, CCNJ, CCNL1, CCSER2, CCT3, CD163L1, CD180, CD2AP, CD2BP2, CD300A, CD63, CD80, CDADC1, CDC14B, CDC25B, CDC26, CDC37, CDC42, CDC42BPA, CDC5L, CDCA4, CDH11, CDH22, CDH24, CDH4, CDIP1, CDK17, CDK20, CDK2AP2, CDK9, CDKN2C, CDNF, CDO1, CDS1, CEBPA, CEBPZ, CELF6, CELSR3, CEMIP2, CENATAC, CENPB, CENPC, CENPE, CENPW, CEP15, CEP170, CETN1, CETN2, CETN3, CFAP44, CFAP47, CGA, CGB2, CGN, CGREF1, CHAF1A, CHAF1B, CHAMP1, CHCHD2, CHD1, CHD1L, CHD7, CHD8, CHEK1, CHGA, CHGB, CHMP1B, CHMP2A, CHMP4B, CHPF, CHST11, CHST4, CHST5, CHSY1, CIB3, CIDEC, CIMAP1C, CIPC, CITED4, CKS2, CLASP2, CLCN3, CLDN10, CLDN6, CLDN7, CLEC10A, CLEC3B, CLK3, CLN6, CLSTN2, CLSTN3, CLTB, CLTC, CMAS, CMC2, CMIP, CMTR1, CNDP2, CNGA1, CNN3, CNNM4, CNTNAP5, COG3, COL11A1, COL23A1, COL6A1, COL9A3, COLGALT1, COPRS, COPS3, COPS7B, COQ2, CORO1C, COX17, CPA5, CPNE1, CR1, CRB3, CREB3L1, CREB3L2, CREBZF, CRELD1, CREM, CRH, CRIP1, CRISP2, CRKL, CRTAM, CSDC2, CSH1, CSH2, CSHL1, CSNK1D, CSRNP1, CST1, CSTF2T, CSTF3, CTBP1, CTCFL, CTDNEP1, CTDSP1, CTF1, CTHRC1, CTNNA2, CTNNAL1, CTNND1, CTSB, CTSD, CUL1, CUL4B, CUL7, CUTA, CWF19L1, CXCL16, CXCL3, CXXC4, CYB561, CYCS, CYP11B1, CYP11B2, CYP20A1, CYP2E1, CYP3A4, CYP3A5, CYP3A7, CYP7B1, CYRIB, CYSTM1, CYTH1, CYTH3, CZIB, DAAM2, DAB1, DACT1, DAND5, DAP, DAXX, DAZAP1, DBH, DBNDD2, DCAF4, DCLK2, DCP1A, DCTN3, DCUN1D2, DDA1, DDI2, DDR1, DDT, DDX10, DDX17, DDX19A, DDX43, DDX51, DEDD2, DEF6, DEFB106A, DEGS1, DENND1B, DENND3, DENND4A, DENND4C, DENR, DEPDC4, DERPC, DET1, DGAT1, DGAT2, DGCR6, DGKD, DGKG, DGKH, DGKQ, DHX29, DHX36, DIDO1, DIMT1, DIO2, DIO3, DLD, DLG3, DLGAP4, DLGAP5, DLK1, DLX2, DMD, DMRT2, DNAH14, DNAI3, DNAJB11, DNAJB2, DNAJB4, DNAJB5, DNAJC2, DNAJC27, DNMBP, DOLK, DONSON, DPF1, DPH3, DPH7, DPYSL3, DRD1, DROSHA, DRP2, DSN1, DSTYK, DUS1L, DUSP1, DUSP11, DUSP23, DUSP4, DUSP7, DUSP8, DVL1, DXO, DYNC1I2, DYRK1A, ECHS1, EDC4, EDEM1, EDN2, EED, EEF2, EEFSEC, EFCAB14, EFEMP1, EFHD1, EFNA2, EFS, EGR3, EHBP1, EHD4, EHMT1, EIF3D, EIF3H, EIF5, ELAC2, ELAPOR1, ELAVL1, ELF3, ELL2, ELOVL2, ELOVL5, ELP1, EMC2, EMC8, EMD, EMILIN3, EMP2, ENO2, ENTPD6, EPB41, EPB41L2, EPHA2, EPHA4, EPN1, EPN2, EPS8L1, ERBB2, ERC1, ERCC5, ERF, ERICH3, ERP44, ERRFI1, ESPL1, ESRRG, ESS2, ESYT1, ESYT2, ETNK2, ETNPPL, ETV2, EXO1, EXOC2, EXOC6, EXOSC9, EXPH5, EXTL2, F11R, FAAP20, FABP3, FADS1, FAF1, FAHD2A, FAM131C, FAM156A, FAM174A, FAM174C, FAM177A1, FAM184A, FAM221B, FAM3C, FAM50A, FAM76B, FAM9B, FAN1, FARP2, FASTKD4, FAU, FBN3, FBRS, FBXL20, FBXO30, FBXO34, FBXO42, FBXO6, FBXO7, FBXW4, FBXW8, FCHSD2, FCN3, FCRL4, FDX1, FEZ1, FFAR3, FGF18, FGF19, FGF6, FGF9, FGFR2, FGFR4, FGFRL1, FHAD1, FIGN, FKBP10, FKBP2, FLNA, FLOT1, FLT1, FMC1, FN1, FN3KRP, FNDC7, FOLR2, FOSB, FOSL2, FOXD3, FOXH1, FOXJ3, FOXL1, FOXL2, FOXM1, FOXN1, FOXO3, FOXP1, FRA10AC1, FRAT1, FRMD1, FRMD6, FSCN1, FSD1L, FST, FSTL4, FUS, FZD9, G3BP2, GABARAPL1, GABRR1, GAL3ST4, GAN, GAPDHS, GAREM1, GATA4, GATAD2A, GCA, GCAT, GCC1, GCLM, GDF15, GDF7, GEM, GEMIN8, GFOD1, GFRA3, GGA3, GGN, GGNBP2, GGTLC1, GH1, GH2, GIMAP8, GINS4, GK, GKAP1, GLA, GLI4, GLOD4, GLRB, GLT8D1, GLYR1, GMIP, GMPR, GNAI1, GNAO1, GNAQ, GNB4, GNB5, GNG7, GNL2, GNLY, GNPNAT1, GOLGA8A, GOLPH3, GPANK1, GPBP1, GPC1, GPM6B, GPR157, GPR19, GPR3, GPR55, GPR6, GPRASP2, GPSM2, GPT, GPX4, GRB10, GRB2, GRK6, GRTP1, GSC, GSE1, GSK3B, GSS, GSTA1, GSTA2, GSTA4, GSTA5, GSTM4, GSTO1, GTF2B, GTF2E1, GTF2E2, GTF2F1, GTF2F2, GTF2H4, GTF3C1, GTPBP1, GTPBP4, GUCA2B, GUCY1B1, GUK1, GUSB, GYG2, GYS1, GZF1, H1-1, H2AC14, H2AC16, H2BC12, H3-3B, H3C14, H3C2, H4C5, H4C7, H4C8, HABP4, HACL2, HADHA, HAGH, HAS1, HAS2, HAUS5, HAUS6, HBM, HCFC1, HDAC5, HDX, HECA, HERC2, HERC5, HES3, HES4, HHIP, HIC2, HID1, HIKESHI, HIP1, HIPK1, HIPK3, HK1, HLA-DRB1, HLF, HM13, HMCES, HMGA1, HMGB1, HMGCR, HNRNPA2B1, HNRNPDL, HNRNPLL, HOMER1, HOMER2, HOMER3, HOOK1, HOXA7, HOXB7, HOXB9, HOXC10, HOXC13, HOXD3, HOXD8, HPS4, HPS5, HS3ST2, HS3ST3A1, HSD11B2, HSP90AA1, HSP90AB1, HSPA12A, HSPA4, HSPA9, HSPB7, HSPBAP1, HSPG2, HSPH1, HTR1D, HYAL3, HYOU1, ICA1, ICAM5, ICMT, ID1, ID2, IDH3G, IDI1, IFNAR1, IFNGR1, IFNL2, IFT172, IFT20, IFT27, IFT57, IFT81, IGBP1, IGF2, IGF2BP1, IGFBP4, IGSF8, IKBKB, IL10RA, IL20RA, IL23A, IL32, IL4I1, IL4R, IL5RA, ILDR1, ILRUN, IMPDH2, INA, ING2, ING4, INIP, INO80, INPP1, INPP5A, INSIG2, INSR, INTS7, IPO11, IPO5, IQCC, IRF2BPL, IRF6, IRF7, IRGC, IRX4, IRX6, ISL2, ISX, ITFG2, ITGA2, ITGA6, ITGB3, ITGB5, IYD, IZUMO1, IZUMO2, JADE3, JOSD2, JPH1, JUND, KBTBD3, KCNA3, KCNA5, KCNA7, KCNAB2, KCNB2, KCNC4, KCNF1, KCNH8, KCNJ16, KCNJ6, KCNK10, KCNK5, KCNMB4, KCNQ1, KCTD11, KCTD8, KDELR3, KDM4C, KDM5B, KDM5C, KDM5D, KDM6A, KGD4, KIAA0930, KIAA1143, KIAA1217, KIAA2013, KIF1A, KIF25, KIF2B, KIF5C, KIFC1, KIR2DL4, KLC1, KLC2, KLC3, KLF13, KLF17, KLF6, KLHL25, KLHL5, KLK4, KLK7, KNDC1, KPNA3, KRT17, KRT82, KRT84, KRT9, KYAT1, LAMA5, LAP3, LARGE1, LARS1, LBH, LCMT1, LCN15, LDHA, LDHAL6A, LDLRAD4, LDLRAP1, LEF1, LEMD3, LENG8, LEPR, LETM2, LGR5, LHX1, LHX3, LHX4, LIG4, LIMS3, LIN37, LIN9, LIPA, LLGL1, LMBR1, LMCD1, LMNTD2, LMO2, LMO4, LNPK, LNX1, LOXHD1, LOXL3, LPL, LRATD1, LRIF1, LRIG1, LRP4, LRRC8C, LSM8, LSS, LTBP1, LTBP3, LTN1, LUZP1, LYAR, LYPD1, LYPD2, LYPLAL1, LYSMD3, LZTR1, MACROD2, MAD2L2, MAF, MAFF, MAGEA12, MAGEA2, MAGEA3, MAGEA6, MAGEA9, MAGEB2, MAGED1, MAGOH, MAN1A2, MAN1C1, MAP1LC3A, MAP2K1, MAP2K4, MAP3K13, MAP3K4, MAPK6, MAPK8, MAPK8IP3, MAPRE2, MAPT, MARK4, MARS2, MARVELD3, MATR3, MBD5, MBD6, MBNL1, MBOAT1, MBTPS2, MCAM, MCF2L, MCM10, MCM2, MCM3, MCMBP, MCOLN3, MDGA2, MDK, MDN1, ME1, MECR, MED12L, MED13L, MED18, MED24, METTL15, METTL4, MEX3D, MFF, MFN2, MGAT3, MIB2, MICAL1, MICAL2, MICU3, MID2, MIF, MINPP1, MIOX, MITF, MLF1, MLF2, MLPH, MLXIP, MMP28, MMS19, MNT, MNX1, MOAP1, MOCOS, MOGAT3, MOGS, MON1B, MORC1, MORF4L1, MOV10L1, MPC2, MPDU1, MPG, MPP2, MRGPRF, MRPL1, MRPL19, MRPL20, MRPL23, MRPL24, MRPL51, MRPL55, MRPS5, MSI2, MST1R, MT3, MTCL1, MTERF2, MTERF4, MTFMT, MTFR2, MTHFD1, MTHFD2, MTHFR, MTMR12, MTNR1A, MTRES1, MTURN, MUC13, MX2, MXI1, MYBL2, MYCBPAP, MYH10, MYL5, MYL6, MYO15A, MYO1D, MYO9A, MYOCD, MYOF, N4BP1, N4BP2L2, NAA16, NAB2, NANP, NAP1L2, NAT14, NAT9, NAV2, NCALD, NCAN, NCOA4, NCOA5, NCR2, NCS1, NDUFA10, NDUFAF4, NDUFB2, NDUFB6, NDUFC2, NDUFV2, NECAP2, NECTIN2, NECTIN3, NEDD1, NEDD4L, NEDD9, NEK1, NEK8, NEK9, NELFA, NENF, NEUROD1, NEUROD6, NEUROG2, NF1, NFATC1, NFE2L1, NFE2L2, NFIA, NFIC, NFIL3, NFX1, NFYC, NHERF2, NHLRC2, NHP2, NIBAN1, NIBAN2, NKAIN4, NKAPL, NKX2-1, NKX3-2, NKX6-1, NLK, NLRP8, NLRP9, NME2, NNMT, NOAZFP, NOLC1, NOM1, NOSTRIN, NOTCH2, NOTCH3, NPAS2, NPAS4, NPAT, NPC2, NPFFR2, NPLOC4, NPM3, NPPC, NPTX1, NR2E1, NR2F6, NR4A1, NR4A2, NR4A3, NR6A1, NRBF2, NRN1, NSD2, NSD3, NSMF, NSUN6, NT5C3A, NT5E, NTAN1, NTMT1, NUBPL, NUDCD3, NUDT18, NUFIP1, NUP133, NUP214, NUP42, NUP98, NXN, NXT2, OARD1, OAZ1, OBP2A, OBP2B, OBSCN, OCIAD1, OCM, ODC1, OGDH, OIT3, OLFM2, ONECUT2, OPA3, OR10G7, OR6B2, ORMDL3, OSBPL2, OSBPL6, OSBPL9, OSER1, OTOF, OTUB2, OTUD1, OTUD5, OTUD6A, OXSR1, PAFAH1B1, PAK1, PAK3, PALD1, PAMR1, PANK3, PANK4, PAQR3, PARM1, PARP1, PARP2, PARVB, PAX2, PBK, PCCA, PCDHGB7, PCGF5, PCIF1, PCK1, PCM1, PCNP, PCSK1, PCSK9, PCYT2, PDE10A, PDE3A, PDE4A, PDE7A, PDE7B, PDGFRA, PDHA1, PDLIM3, PDP1, PDSS2, PDZD2, PDZD7, PDZD8, PEF1, PELI2, PERP, PES1, PEX10, PEX11G, PEX2, PEX5, PFKFB3, PFKFB4, PFN3, PGAP6, PGK2, PGLS, PGM3, PGPEP1, PHACTR3, PHF10, PHF2, PHF20L1, PHF21B, PHF5A, PHF8, PI4KA, PIAS2, PICK1, PIGB, PIK3C3, PIK3R2, PILRB, PIMREG, PINX1, PIP4K2A, PIP5K1C, PITX2, PIWIL1, PJA1, PJA2, PKIA, PKNOX2, PLA2G4B, PLA2G4C, PLAG1, PLCXD1, PLCXD2, PLEC, PLEKHA4, PLGLB2, PLIN3, PLK2, PLPP4, PLPP7, PLPPR4, PLXNA1, PLXNA2, PLXNA4, PLXNB2, PMS2, PNCK, PNLIPRP1, PNMA2, PNMA3, PNMA6A, PNN, PNPLA4, PNRC1, POC1A, POGLUT1, POLB, POLD1, POLDIP3, POLG, POLR1H, POLR2J, POLR3C, POP5, POU1F1, POU2AF1, POU2F1, POU4F2, PPARA, PPARD, PPARGC1A, PPEF2, PPIA, PPM1A, PPM1B, PPM1D, PPM1K, PPP1R10, PPP1R12C, PPP1R15A, PPP1R2, PPP1R2C, PPP2CA, PPP2R2A, PPP2R3B, PPP3CA, PPP4R2, PRAME, PRB3, PRC1, PRDM1, PREX2, PRKACA, PRKAG1, PRKAR1A, PRKCD, PRKCE, PRKD2, PRKN, PRKRA, PRMT1, PRMT2, PRMT8, PRODH, PRPF39, PRRC2A, PRRC2C, PRRG3, PRSS12, PRSS27, PRX, PSD3, PSEN2, PSMA2, PSMA3, PSMB4, PSMB8, PSMD3, PSMD6, PTCH1, PTGER2, PTGES, PTGFRN, PTK2, PTMS, PTPN14, PTPN2, PTPN23, PTPN5, PTPN9, PTPRA, PTPRM, PTPRR, PTPRT, PTPRU, PTRH1, PUDP, PUM3, PURB, PWP1, PWWP2B, PXDC1, PXN, QTGAL, QTMAN, RAB11B, RAB11FIP1, RAB11FIP2, RAB11FIP3, RAB11FIP5, RAB12, RAB21, RAB25, RAB28, RAB2B, RAB37, RAB40C, RAB5IF, RAB6A, RABL6, RAD18, RAD23A, RAD52, RAD9A, RAI14, RALGAPA1, RAP1B, RAP2C, RAPGEF1, RAPGEF4, RARA, RARG, RASA2, RASGEF1B, RASGRP1, RASGRP2, RASSF5, RASSF8, RASSF9, RBBP6, RBBP8, RBFOX2, RBKS, RBM15, RBM15B, RBM17, RBM18, RBM34, RBM38, RBMS2, RBMY1F, RBPMS2, RCBTB2, RCE1, RDH12, RDH13, RDM1, RELN, RELT, REPIN1, REPS2, REV1, REXO1, REXO2, RFC1, RFC3, RFPL2, RFX1, RFX2, RGS12, RHOBTB1, RHOD, RHOF, RHOT2, RIC3, RIC8B, RICTOR, RIDA, RIMKLB, RIMS4, RIN1, RING1, RIPK2, RIPK4, RLIM, RMDN3, RMND1, RNASE4, RNASEH2C, RND2, RNF103, RNF130, RNF144A, RNF166, RNF168, RNF20, RNF44, RNF7, RNF8, RNPS1, ROCK1, ROPN1, ROPN1B, RP9, RPL10, RPL18, RPL21, RPL22L1, RPL3, RPL4, RPLP2, RPP14, RPP25, RPRD1A, RPS2, RPS29, RPS3A, RPS5, RPUSD1, RPUSD2, RRM2B, RRP1, RSPH1, RSRP1, RTKN, RTL8C, RTN4, RUNDC3A, RUNX3, RYK, S100A13, S100A7, S100A7A, SAE1, SAMD11, SAP30, SAR1A, SARAF, SAT1, SATL1, SAYSD1, SBDS, SBK1, SCAF8, SCARA3, SCCPDH, SCG2, SCG5, SCIN, SCML2, SCO1, SCO2, SCOC, SCPEP1, SCRT1, SCYL3, SDCBP, SDF4, SDHB, SEC61G, SECISBP2, SEH1L, SEMA3F, SEMA4C, SEMA4G, SENP2, SENP3, SERINC4, SERPINA7, SERPINB6, SERPINB9, SESN3, SETX, SF1, SF3A1, SFR1, SGIP1, SGO1, SGO2, SGPP2, SGTA, SH2D2A, SH2D4A, SH3BGRL, SH3GL1, SH3GL2, SH3GL3, SH3KBP1, SH3TC1, SH3YL1, SHARPIN, SHISA4, SIDT1, SIDT2, SIK2, SIN3B, SINHCAF, SIRT2, SIRT3, SIVA1, SKIC3, SKIL, SLC12A2, SLC16A11, SLC16A6, SLC17A5, SLC18A2, SLC22A17, SLC22A23, SLC22A4, SLC24A3, SLC25A23, SLC25A25, SLC25A32, SLC25A36, SLC25A37, SLC25A53, SLC26A5, SLC27A1, SLC2A10, SLC30A10, SLC31A1, SLC35B3, SLC35E4, SLC35F2, SLC35F5, SLC35F6, SLC35G2, SLC36A1, SLC36A4, SLC37A3, SLC39A3, SLC39A8, SLC44A4, SLC4A4, SLC5A7, SLC66A2, SLC6A3, SLC6A7, SLC7A2, SLC7A5, SLC7A8, SLC9A2, SLCO3A1, SLCO4C1, SLN, SMAD2, SMARCA1, SMARCA2, SMARCC1, SMC5, SMC6, SMG7, SMIM11, SMYD5, SNAI1, SNAP25, SNCAIP, SNRK, SNRNP35, SNRNP40, SNRPA1, SNRPD1, SNTA1, SNTG2, SNX22, SNX5, SOCS7, SOD2, SORD, SOX1, SP1, SPAG4, SPAG6, SPAG7, SPANXB1, SPART, SPATA6, SPATC1L, SPC24, SPG21, SPINT1, SPRY3, SPTB, SPTBN2, SPZ1, SQSTM1, SREBF2, SRGAP3, SRPK1, SRPK2, SRPX, SRPX2, SRSF1, SRSF10, SRSF5, SS18L2, SST, SSTR2, SSU72, SSX7, ST13, ST3GAL5, ST6GALNAC3, ST7, ST7L, ST8SIA5, ST8SIA6, STARD3NL, STAT3, STK11, STK32C, STK38L, STN1, STOML2, STOX1, STRADA, STX12, STX18, STX4, STX5, STXBP3, STXBP5L, SULT1C2, SULT4A1, SUPT5H, SURF1, SUV39H2, SV2B, SWAP70, SYAP1, SYN1, SYNE3, SYNGR1, SYNJ1, SYNPO, SYT12, SYT13, TAC1, TACR1, TAF10, TAF2, TAF6, TAFA3, TBC1D12, TBC1D2, TBC1D25, TBC1D32, TBL1XR1, TBX2, TCAIM, TCEAL4, TCEAL7, TCEAL9, TCF21, TCF3, TCF4, TCP10L, TDG, TDRD10, TDRKH, TEKT1, TENT5C, TESK1, TEX14, TEX2, TFCP2, TGIF2, TGIF2LX, TGIF2LY, TH, THADA, THAP3, THAP8, THBS1, THOC1, THPO, THRB, TICAM1, TIMP2, TINCR, TIPRL, TJP2, TLCD3A, TLCD4, TLE1, TLE3, TLR5, TM2D2, TM9SF4, TMCO6, TMED5, TMED6, TMED9, TMEM147, TMEM171, TMEM18, TMEM183A, TMEM244, TMEM259, TMEM39A, TMEM50B, TMEM59, TMEM59L, TMEM61, TMEM62, TMEM68, TMEM74, TMF1, TMIE, TMOD1, TMPRSS11B, TMPRSS2, TMPRSS6, TMUB1, TMX4, TNFAIP3, TNFRSF12A, TNFRSF13C, TONSL, TOP1, TOP2B, TP53INP2, TP73, TPM4, TPMT, TPPP3, TPR, TPT1, TRA2A, TRA2B, TRAK2, TRAM1, TRAP1, TRAPPC1, TRDMT1, TREML2, TRIB2, TRIM10, TRIM13, TRIM22, TRIM26, TRIM28, TRIM44, TRIM50, TRIM62, TRIM74, TRIO, TRIP12, TRIP6, TRMT10A, TRMT10C, TRMT61A, TRNT1, TRPC1, TRPC4, TRPS1, TRPV6, TRRAP, TRUB2, TSC22D2, TSG101, TSGA10, TSPAN31, TSPAN33, TSPYL2, TSPYL5, TSSK3, TSTD2, TTBK1, TTC1, TTF1, TTLL11, TTLL2, TUB, TUBB8, TUBGCP2, TUBGCP6, TUFM, TUT7, TXLNA, TXN, TXNDC16, TXNL1, TXNL4A, TYRP1, TYW1, U2AF1, U2AF1L4, UBAP1, UBE2D4, UBE2H, UBE2I, UBE2S, UBE2T, UBE2V1, UBE4A, UBL4A, UBQLN1, UBQLN3, UBR5, UBXN11, UBXN4, UCN, UFM1, UMPS, UNC80, UNK, UPB1, UPF1, UPK3A, UPRT, UQCRB, UQCRC2, USF2, USHBP1, USP22, USP33, USP36, USP37, USP43, USP47, USP48, USP8, UTP11, UTP23, VAMP3, VAPB, VASP, VCPKMT, VCX3A, VCY1B, VGF, VIP, VOPP1, VPS18, VPS37B, VPS45, VRK2, VTA1, VWA1, WBP11, WBP2, WBP4, WDFY2, WDFY3, WDHD1, WDR1, WDR18, WDR33, WDR48, WDR5, WDR55, WDR6, WDR82, WFDC2, WFDC3, WIPF2, WIPI2, WNK2, WNT1, WNT10A, WNT11, WNT16, WNT2B, WRAP73, WSB1, WWTR1, XK, XPO6, XPR1, XRCC2, XRN2, YAF2, YIF1B, YIPF2, YIPF6, YME1L1, YPEL2, YTHDC1, YTHDC2, YTHDF1, YTHDF2, YWHAG, YWHAQ, YWHAZ, YY1, YY2, ZBTB11, ZBTB2, ZBTB21, ZBTB34, ZBTB37, ZBTB41, ZBTB46, ZBTB48, ZC3H3, ZC3HC1, ZCCHC14, ZCCHC2, ZCWPW1, ZDHHC7, ZDHHC9, ZFAND2B, ZFHX2, ZFHX4, ZFP36L1, ZFP36L2, ZFP69B, ZFPM1, ZFY, ZFYVE16, ZFYVE27, ZFYVE9, ZHX2, ZIM2, ZMYND12, ZMYND19, ZNF10, ZNF114, ZNF121, ZNF135, ZNF138, ZNF143, ZNF165, ZNF180, ZNF182, ZNF184, ZNF215, ZNF235, ZNF250, ZNF266, ZNF276, ZNF280D, ZNF304, ZNF317, ZNF322, ZNF335, ZNF33A, ZNF33B, ZNF34, ZNF354C, ZNF410, ZNF414, ZNF426, ZNF433, ZNF436, ZNF443, ZNF460, ZNF461, ZNF490, ZNF501, ZNF527, ZNF540, ZNF543, ZNF547, ZNF548, ZNF555, ZNF561, ZNF562, ZNF576, ZNF581, ZNF584, ZNF593, ZNF599, ZNF609, ZNF610, ZNF644, ZNF652, ZNF653, ZNF667, ZNF671, ZNF684, ZNF687, ZNF705A, ZNF711, ZNF74, ZNF76, ZNF77, ZNF8, ZNF84, ZNF875, ZNG1A, ZNG1B, ZNHIT2, ZNRD2, ZSWIM4, ZYG11B, ZZEF1, ZZZ3
Column: 1471-2202-8-20-S6.txt--Unnamed_5
Caption: entire database of mouse, rat, and human promoter sequences was searched for CREB and zif2**6**  Additional File 6Position and sequence of CREB and zif268 binding sites in human promoter regions. Human genes that had one or more CREB and zif268 binding sites are listed in table format, with the precise nucleotide sequence corresponding to the binding site and the relative position of this sequence within the promoter region indicated. Genes are identified by gene ID, symbol, and gene descriptor  Click here for file

Paper: PMC1831778
